Source: Rummagene, which extracts columns of genes from supplementary tables. Genes are given as human symbols even where the study used another organism, and not in the table's order.

Genes (5): LATS1, MOB2, SAV1, STK3, STK4
Column: pone.0160896.s001.doc-0-Gene
Caption: a pFLAG-CMV-2 expression vector (Sigma, St. Louis, MO, USA) to generate pFLAG-SAV1 expression construct (**S1 Table**)  Antibodies and blocking peptides used for immunohistochememistry.(DOC)  Click here for additional data file

Paper: PMC4978403
